Paper: PMC12494118
Gene lists read by software from the paper's tables and supplementary files (Rummagene). Names were converted to human gene symbols, whatever the organism studied; row order is not kept.

Column: OncolRes-33-67247.nxml-Table_1-Target
Genes (6): SCD GAPDH GPX4 HCAR1 SLC7A11 ACSL4

Column: OncolRes-33-67247-s001.docx-0-The_ferroptosis-related_genes
Genes (338): QSOX1 PARP8 RPL8 DPP4 DDR2 CREB1 CHMP5 CARS1 RRM2 ACSF2 GCLC PARP4 STAT3 TFAM BEX1 TYRO3 ACSL3 IFNA16 TTPA SLC1A5 FTH1 MIOX FADS1 SLC39A7 ABCC1 LAMP2 SLC11A2 NOX5 CHP1 ELOVL5 ACSL4 FBXW7 COPZ1 SLC40A1 SRSF9 SIRT6 GDF15 KRAS SLC25A28 SREBF2 CYBB CTSB TLR4 CREB3 PARP6 RPTOR TMSB4X KDM5A CA9 NCOA4 CYP4F8 BRDT TP63 KDM6B OTUB1 TMBIM4 CISD2 GSK3B BRD2 PRDX1 MTOR IFNA17 STING1 BRPF1 NF2 LIFR FH RARRES2 MDM4 PARP1 GJA1 TRIB2 IFNA8 AKR1C1 CD44 NFS1 YAP1 LYRM1 IFNA5 ALOX12 NEDD4L PDSS2 PAQR3 ADAM23 PEX3 NEDD4 CDH1 AKR1C3 CS YY1AP1 IDH1 USP11 CCDC6 NR4A1 BRD7 ATM PARP14 MYB HIF1A FADS2 POR G6PD CD82 PEX10 ALOX15 ARF6 NOX3 ABCC5 IFNA2 MTCH1 PARP11 FNDC5 ACSL1 PARP9 BMAL1 AGPS DHODH DUOX2 GCH1 SNCA LCE2C PEX6 MT1G ISCU HCAR1 PANX2 JUN BAP1 LONP1 NQO1 ALOX5 BECN1 ACVR1B TFRC ATF4 SIRT1 CGAS SQSTM1 PRKAA2 PIK3CA INTS2 ECH1 KEAP1 PEX2 MGST1 ACO1 LCN2 AKT1S1 NUPR1 CISD1 IFNG HMGB1 DLD IL1B TSC1 GPX4 HELLS TRIM26 HSPA5 SRC CHMP6 ACADSB NCOA3 MMD HDDC3 IFNA1 IFNA10 SMAD7 PML RB1 KLF2 ATF2 HSF1 IFNA4 MLLT1 IL6 CYGB LIG3 PARP2 SESN2 LPCAT3 HRAS PHKG2 ALOX15B PGD TIMM9 IDH2 MYCN CISD3 PTPN6 SOCS1 PIR FABP4 MPC1 CAMKK2 SCD KDM5C MUC1 CPEB1 YTHDC2 POM121L12 MAPK1 EGFR WWTR1 CBS AR PLIN2 HSPB1 EGLN2 AEBP2 KIF20A SLC38A1 CDKN1A P4HB CDKN2A NRAS ATG5 SREBF1 CLTRN ABHD12 IFNA21 TGFBR1 PEX12 DCAF7 GOT1 SAT1 CDO1 VCP PTPN18 PTEN PEBP1 NDRG1 ETV4 PANX1 FTL SLC16A1 PROM2 ZFP36 PRKAA1 IFNA14 SLC7A11 CIRBP AIFM2 BRD3 ALOX12B DECR1 TNFAIP3 CAV1 METTL14 VDAC2 KDM4A KLHDC3 MAPK3 SUV39H1 PIEZO1 MLST8 TAFAZZIN PPARA FXN GRIA3 EMC2 ELAVL1 BRD4 SELENOI AGPAT3 OSBPL9 PRKCA KDM3B MIB1 FTMT USP35 FAR1 FZD7 GSTZ1 SIAH2 NR5A2 TFAP2A DNAJB6 IFNA7 CDCA3 SIRT3 PARP16 DUOX1 HMOX1 CHAC1 AKR1C2 CYB5R1 TGFB1 IFNA6 GALNT14 NOX4 PARP12 PARK7 PARP15 PEDS1 MEF2C SMG9 PLA2G6 SMPD1 NFE2L2 EZH2 ALOXE3 MAPK8 TP53 ATP5MC3 GLRX5 RBMS1 TMSB4Y GSTM1 PHF21A CDC25A GPAT4 NOX1 BCAT2 PARP10 MDM2 PRDX6 FURIN MICU1 CP AHCY TF ANO6 MTDH AMN STK11 ATG7 ZEB1 CREB5 TOR2A SOX2 ATF3 IFNA13 PDK4 TRIM46 PARP3 IREB2 MTF1
